Paper: PMC5804001
Gene lists read by software from the paper's tables and supplementary files (Rummagene). Names were converted to human gene symbols, whatever the organism studied; row order is not kept.

Column: 12958_2018_329_MOESM2_ESM.docx-0-Gene
Caption: virus reverse transcriptase. The cDNAs were used for PCR amplification with primer sets for Foxl**2**  Table S1. PCR primers list. (DOCX 15 kb)
Genes (6): HPRT1, ATF3, FOXL2, RGS2, IER3, FZD6
